Paper: PMC13804039
Gene lists read by software from the paper's tables and supplementary files (Rummagene). Names were converted to human gene symbols, whatever the organism studied; row order is not kept.

Column: v1.xml-Table_2-Gene
Genes (24): TTK, A2M, KRT4, HBB, PRUNE2, RGS4, ENO4, FOXJ2, CST3, TERB2, IGLL5, NF1, PPFIA3, ZNF419, POTEE, TOP3A, CFAP126, TRRAP, SHOC1, KRT1, TPM4, UGCG, APLP1, COMP
